Paper: PMC5453181
Gene lists read by software from the paper's tables and supplementary files (Rummagene). Names were converted to human gene symbols, whatever the organism studied; row order is not kept.

Column: v1.xml-Table_2-Nearest_Gene; v1.xml-Table_3-Nearest_Gene
Genes (38): MTCH2, PRL, RPL27A, PTER, MAF, NEGR1, MAP2K5, LYPLAL1, LMX1B, TNNI3K, SEC16B, FTO, ADCY9, QPCTL, POMC, MTIF3, KCTD15, LRP1B, TMEM160, MSRA, FANCL, FAIM2, SLC39A8, LINGO2, BDNF, NUDT3, NPC1, PTBP2, GPRC5B, MC4R, TMEM18, GNPDA2, ETV5, SH2B1, NRXN3, PRKD1, CADM2, TFAP2B
